Paper: PMC11244397
Gene lists read by software from the paper's tables and supplementary files (Rummagene). Names were converted to human gene symbols, whatever the organism studied; row order is not kept.

Column: polymers-16-01897.nxml-Table_1-Unnamed_0; polymers-16-01897.nxml-Table_2-Unnamed_0
Genes (7): C2, C3, C4A, C5, C6, C7, C9
